Gene lists read by software from the paper's tables and supplementary files (Rummagene). Names were converted to human gene symbols, whatever the organism studied; row order is not kept.

Genes (11): BMP2, BMP3, BMP4, BMP5, BMP6, BMP7, BMP8B, GDF2, GDF5, GDF6, GDF7
Column: ijbsv04p0318.nxml--BMP
Caption: BMP family members and major functional activities. References: 65,66BMP2A-BMP2BOP-1OP-2GDF7GDF6GDF5GDF8GDF9

Genes (9): BMP2, BMP4, BMP7, BMP8A, GDF5, GDF6, GDF7, GDF9, MSTN
Column: ijbsv04p0318.nxml--Other_names
Caption: BMP family members and major functional activities. References: 65,66BMP2A-BMP2BOP-1OP-2GDF7GDF6GDF5GDF8GDF9

Paper: PMC2536705
